Paper: PMC8842074
Source: Rummagene, which extracts columns of genes from supplementary tables. Genes are given as human symbols even where the study used another organism, and not in the table's order.

Column: Table2.XLSX-Sheet1-Official_symbol
Caption: Click here for additional data file
Genes (47): TNFRSF18 TNFRSF17 TNFRSF11A LTA TNFRSF10C FAS CD40LG TNFRSF10D TNFRSF13C TNFRSF8 TNFSF8 TNFSF14 TNFSF9 FASLG CD70 TNFSF13B RELT TNFRSF14 TNFRSF9 TNFRSF4 TNFRSF6B NGFR EDA2R LTB TNFSF11 LTBR TNFRSF12A TNFRSF13B CD40 TNFSF10 TNFRSF10A TNFSF12 TNFRSF25 TNFRSF1A TNF EDAR TNFRSF10B TNFSF4 TNFSF13 CD27 EDA TNFRSF21 TNFSF15 TNFSF18 TNFRSF11B TNFRSF1B TNFRSF19

Column: Table10.XLSX-ICI_genes-ICI_genes; Table4.XLSX-ICI_genes-Official_symbol
Caption: Click here for additional data file
Genes (22): IDO1 CD80 CD86 VSIR HAVCR2 VTCN1 KIR3DL1 CEACAM1 LGALS3 PVR CD276 TIGIT CD200R1 CD200 CD274 NECTIN2 PDCD1 BTLA LAIR1 ADORA2A LAG3 CTLA4

Column: Table10.XLSX-TIS_genes-TIS_genes; Table4.XLSX-TIS_genes-Official_symbol; Table12.XLSX-TIS_genes-TIS_genes
Caption: Click here for additional data file
Genes (18): CXCR6 IDO1 HLA-DQA1 CD27 PDCD1LG2 CD274 TIGIT CXCL9 NKG7 HLA-E LAG3 HLA-DRB1 CCL5 CD276 STAT1 CMKLR1 CD8A PSMB10

Column: Table4.XLSX-effector_genes-Official_symbol
Caption: Click here for additional data file
Genes (35): CSF1R IL21R FGL2 CD8B SLC15A3 MS4A6A TBX21 GZMM GZMB SPON2 CRTAM CLEC5A C1QA CD8A IFNG SLAMF8 CXCL10 MARCO MMP8 CCL4 FLT3LG CCL5 CXCR3 GZMA LILRA2 NCR1 SLAMF1 PRF1 CTLA4 PRR5L LILRB4 IL7R SIGLEC1 C1QB CYBB

Column: Table6.XLSX-Sheet1-Official_symbol
Caption: Click here for additional data file
Genes (195): GKN1 ADGRF1 TBX3 SFTPA2 BMP5 CYP24A1 EFEMP1 POF1B HPGD LRFN2 UPK3A GREM1 BHMT SHH CNGA1 CAPN9 SNTG1 UGT1A8 TNFRSF21 UPK1B KRTAP5-10 SNCG IVL ACTC1 KRT20 CYP4B1 CYP3A5 SLC9A4 HS3ST3A1 PIGR KRT7 DPT BNC1 VSIG2 TENM3 TOX3 GDF7 APCDD1L RBBP8NL UGT1A1 GAL GFPT2 ACSM6 OSBPL6 ARSI POSTN KRT6B KRT14 SLC44A4 ARL14 KRTAP5-9 LGALS4 BCAS1 DUOXA2 PSCA MFAP5 KLHDC7A S100P CCSER1 TSPAN8 MROH2A L1CAM ERN2 RSPO3 KANK4 DES PADI3 OR10H1 EPS8L3 TRIM31 TMPRSS4 PLA2G2F UPK3B AHNAK2 DRD1 KRT33A CTSE SRMS ALDH1L1 GCOM1 KLK5 RNF128 ANXA10 GPX2 KRTAP5-8 TENM2 COL9A1 VWA5B1 CAPN8 ZNF385B IYD SCNN1B FOXA1 FUT9 SLC5A7 SPTSSB FAM3D CYP4F8 CCDC160 MOGAT2 PTPRZ1 CRH BPIFB1 CHP2 GPR15LG SLITRK6 FSTL4 BMP3 MYT1 PCSK9 CEACAM7 UPK1A WSCD2 KRT13 ATP1A4 SNX31 SIGLEC15 CHRDL2 FOXQ1 STK32A DHRS2 EVX1 CNTN3 TMPRSS2 B3GALT5 CYP4F12 CCL21 COL10A1 GGT6 DSG3 PI3 PTPRR SFRP4 KRT6C MMP9 SFRP2 S100A7 DACH2 CACNA1D RHBG GRHL3 HS6ST3 SCNN1G HSD17B2 ACOXL INA LRRC15 DKK4 CRTAC1 SLC14A1 PCP4L1 BTBD16 SLC16A1 PPARG UGT1A6 HS3ST5 CAPN13 ELF5 FXYD4 KRT6A CLCA4 UGT2B28 CAPNS2 UGT1A9 TTC6 FAM3B FAM174B KSR2 UGT1A10 PHGR1 HNF1B SPINK1 CYP4F3 ACER2 PM20D1 WFDC13 AGR2 FUT6 VGLL1 TRHDE TFF1 HMGCS2 PALM3 HMGA2 ANKRD29 CYP4F22 GOLT1A MMEL1 IL9R TH CDH26 PRAME PRR15 CR2 UPK2

Column: Table12.XLSX-ICI_genes-ICI_genes
Caption: Click here for additional data file
Genes (20): LAG3 IDO1 LGALS3 KIR3DL1 ADORA2A VTCN1 CD274 PDCD1 CD200 TIGIT CD276 LAIR1 CD80 HAVCR2 CEACAM1 CD86 CD200R1 CTLA4 PVR BTLA

Column: Table3.XLSX-Sheet1-Metagene
Caption: Click here for additional data file
Genes (767): RDX IL2RB CCR7 FCRL4 GPX1 CDK5 VIM MMD SLC25A37 LGMN TRAF3IP2 CMA1 ITGAL ITGA9 CCL1 PNOC CA2 CRYBB1 SPP1 DAPK2 FCER1G TXNIP CDH2 HUNK CDC5L CLEC9A AHCYL1 CFL1 SLC18A2 SIGLEC1 IL17RA NRP1 IL4R EGR3 ENPP1 CD22 CCL13 CSF3R LSP1 NUF2 ISM2 NDUFB9 AIF1 FOSL1 COL4A4 HSPA4 MS4A2 FADD PLA2G4A CARD8 GLUD1 NPL IGF1 GNAI1 CCR5 IFITM2 CENPF IDH3A MINPP1 LILRB5 LDB3 CXCR1 CSE1L CCL14 NAA16 FABP1 EMP1 SELE KLHL21 RBMS3 TRAT1 TRAF1 CDHR1 ZEB2 CPM DARS1 IFT80 NUCB2 ELMOD3 B3GAT1 BIRC5 CLEC4C BCL6 PGGHG CTBS COL23A1 SERTAD2 ITGA2B MAGED1 ICAM2 SRA1 CD8A ITGB4 RNF128 ATIC FFAR2 GATA3 GLS2 KLRC1 ERBB3 FCGR1A HOXA1 SCG2 CCL5 TYRO3 MLST8 IL17F HSD11B1 BASP1 CD2 SYNM GABARAP EIF3M HLA-DPB1 BCL2 RHOA GPR25 SLC15A3 AQP3 ESCO2 CD63 KIR2DS2 CCL3L1 AICDA OFD1 SMCO4 P2RY14 THBD HEY1 DUSP2 CNPY3 FCRL6 TNFRSF1A FCGR2C SLC6A4 NEFL ICAM3 FPR1 KIR2DL3 CD47 PORCN GDE1 RPS7 MMP25 IL3RA CD86 AKNA RAB27B DPYD CYBB TFEC ADRM1 CD7 CD84 KRT23 GASK1B MC5R FCAR HAL GZMA DOC2B TNFRSF6B CD300LF CCL3L3 GREM2 CSRP2 CDA SNURF WNT5B FPR2 SIK1 KDM4C LMNB1 UPP1 RUBCN FERMT3 CRTC2 HS3ST1 CSF2 FCRL1 FUT4 ENTPD5 ACTG1 CFHR3 EIF4A1 ITGAM SOX5 FZR1 PDGFRL CRTC3 CD83 S100A8 FZD2 RETREG1 NOL11 CYTH1 MAPK7 IL1RN CLTB SLA BCL11B TLR8 HLA-DQA1 NCR2 SIT1 DRC2 LIPA CCL26 C1QB ANK1 GRIN1 HIVEP2 KIR2DL2 HIGD1A HK3 COL4A1 DCAF12 RPS9 SIGLEC6 CD3D GNLY CDKN3 CCT6B CDC25C DAB1 STAC CCNB1 CCL23 CCNA2 CD160 DAB2 LILRA5 GPRC5C KIR3DL1 RGS1 MMP15 KIRREL3 IL5RA ABHD3 ELMO2 CD79B RRP12 CD36 CYP27B1 FCRL3 GFPT2 FBXO30 SELL C1orf54 SLC7A7 STAT5B CYLD MMP12 ITGA4 IKZF1 FCRL2 CASQ1 AHCYL2 PDPN KIR2DS4 DOCK9 CNR2 FCER1A TIGIT IL21R ST3GAL6 DAZAP2 SIGLEC9 ILDR1 BMI1 CXCL1 PDIA4 SIGLEC7 CD38 MNDA SMAD4 SIGLEC8 ATP6V1B2 FCGR2A SH2D6 CD14 IL26 LAMP2 MS4A1 GMPR DPP4 CLEC4A ITK FOXP3 LAMC1 FGF2 COL5A3 KIF11 RYR1 CASP3 TMBIM6 LTK CD59 HDAC9 ARHGAP15 CD1D FES CAVIN2 ARHGAP10 TREM1 ATP6V1A CD4 PTGIR CREB5 MS4A6A FST HLA-DPA1 GM2A NCR1 DAPP1 IVNS1ABP EXOSC9 NCF1 MGAM ACTN4 CRTAM PSAP PIK3IP1 C1GALT1C1 BST1 DLC1 IGF2 RUNX2 ATP5F1A NME8 GLIPR1 CCR9 CSF1 ABCA1 LTC4S ADCY9 S100A4 DUSP6 SH3KBP1 PDCD1LG2 RCSD1 ENG NFKBIA UBASH3A CNPY4 CEACAM8 ARL1 LAMP3 CR2 DYRK2 FTL RNASE3 GZMH USP9Y CSF2RA SP100 RNF141 ASGR2 RALB HAPLN3 TNFSF14 MICAL3 TNIP2 CXCR4 ITIH2 PSMC4 ADAM12 FGF7 CMKLR1 EMP3 AKR7A3 BRIP1 DYNLL1 TOGARAM2 CD6 ADA2 AQP9 KLHL7 B3GALNT1 SETD7 ALOX15 PNPLA6 ASB2 CD33 CLEC10A TRIB2 CLCN5 TACSTD2 APOBEC3A GAB3 TAGAP ANXA5 NIBAN3 ALDH1A2 MICA HSPB6 METRNL ACAP1 FUT5 LRP1 COX7A2L ALDH3A2 ADGRE1 RAE1 TRADD PKD2L2 CD48 FUCA1 CASP5 IL32 CSTB ACADM CD96 FSTL1 RETNLB CCNA1 CD200 BCL2L1 CFP ADGRE3 SLAMF9 TNFRSF10C CAPZA1 CD55 DNAJC12 LGALS1 C3AR1 CXCR6 PTRH2 DEPDC5 IARS1 DAXX PDCD1 CD72 SLC35B3 SDCBP RNF125 RTKN2 ADAM8 CETN3 CCL21 CD70 CYP27A1 STAB1 IRF1 TPK1 LRRC42 GPT2 GSTA4 IL17A GPR27 DDX55 ALCAM GPR183 RGS16 RNASE2 ENC1 HNMT GSS THUMPD2 CSNK2A2 GPR65 CCL18 DHFR CSF1R IL17C AHNAK LIME1 SAV1 CYRIA IGFBP5 CD37 MOCOS FCGR2B PDCD6 CD151 C2CD4A UQCRB PTGER2 CD302 EXO1 KLRG1 IL23A LCK TREML1 GPR137B CHST12 VNN1 UBD STEAP4 ADAM28 DGKH ARHGAP25 MPZL1 CAMTA1 PSAT1 DLL4 AKT3 ASGR1 NOTCH3 BTN3A2 CALD1 ABCB1 SIGLEC10 ATP5MG CXCR2 CTSD IFI16 KLF5 HLA-DMB INKA2 PDE4B OSBPL1A HLA-E SIRPG YBX2 IRAG2 S100A12 CTSS AIM2 CEBPA SIGLEC5 EZH2 MICB NKG7 GNG7 AHSA1 INPP5F KIR2DS5 MARCKSL1 SPIB WIPF1 NOS2 NFATC2IP C5orf15 HDGFL2 L1CAM ABAT C1QC IL34 CLEC1A OGT CD69 ATP10D GATM AMPD2 CD209 RAB38 SIRPA PHRF1 DUSP14 GEMIN6 CHST15 P2RX5 DACH1 KANK2 ITGB1 ITGB2 PLAU BIRC3 BTNL8 NRP2 TAL1 HDC CDK5R1 STX4 ZCCHC2 PKM APOL3 CCL4 FLT3LG HVCN1 CHRM3 TIMM13 SPCS3 ALDH9A1 FCRLA FCGR3A RAB1A SEC14L1 CPA3 GPR18 CTSG MBP GRB2 VNN2 CD52 ZAP70 CD3E PQBP1 S100A9 CTPS1 PTGS1 XRCC6 ATM MYC MFAP3L FKBP4 CCDC88A ULBP1 EIF1 LRRC32 BLK PRSS23 TOX4 NR4A3 ACTR3 C5AR2 VCAM1 HS2ST1 DAPK1 IL17RC KRT80 BBS12 CD68 NCOA4 CD40 ACP5 PRC1 TEX264 SELP ATP5F1B IGSF6 MARCO GPSM3 DBNL SIGLEC14 HELLS MAN1B1 LONRF3 FOSB SFXN3 CLEC17A TIPIN CDH3 TBX21 PDE6C LST1 F12 FCGR3B SORL1 GUSB IL18BP CD19 HLA-DQA2 IL10RB FN1 MSRB1 TREM2 CREB1 CCR2 P2RY10 CD101 TMED2 CREB3L4 KNTC1 METTL21A FCRL5 CD109 CLEC5A B3GALT2 UPK3A KIR2DL1 LAIR2 CFLAR RPS24 CAPG AMT CBX6 BZW2 SAMSN1 ABTB1 C2CD4B CNR1 SKAP1 CLEC7A GZMM PELO DLEU7 PILRA CEACAM3 CLIC2 PROK2 C1orf162 FRAT2 NTRK1 DDX17 BST2 MAK FCN1 CD3G HSPA6 GATA2 ABCD1 REPS1 ST8SIA4 CTSZ IL12A CD180 F13A1 TREML4 CD27 PLEK MRC1 CD300E STAT5A F11R TLR9 TNFRSF17 TNFRSF11A LCORL ETS1 EVI5 PRDX1 FYN ZCRB1 ADAMTS12 KLRF1 HAVCR1 ANKRD22 GZMK GIPR BACH2 RRAGD GBP3 KRT86 XPO6 RAET1E CLIC3 STAP1 PTGS2 FABP5 FGF18 CCL20 KIR3DL2 FURIN KIR2DS1 TNFAIP2 CSTA BTN2A2 NCAM1 PHLDA1 CD53 MDH1 HRH1 PARVG AXL MPL TCL1A RPL37A HTR2B ADAMTS3 PTGDR2 FRMD4A CD300LB TMPRSS3 CDC7 CD207 EXOC6 FASLG TSLP UBA52 MYL6B HLA-DOB IL17RE RARA PTGES2

Column: Table8.XLSX-Sheet1-Official_symbol
Caption: Click here for additional data file
Genes (59): SLC44A4 LRRC15 EFEMP1 TSPAN8 UPK3A GGT6 HPGD CACNA1D BNC1 DPT OSBPL6 MMP9 DSG3 MFAP5 ERN2 SLITRK6 SPINK1 TTC6 S100P EPS8L3 VSIG2 PTPRR GOLT1A POF1B SFRP4 MMEL1 CTSE SFRP2 FAM174B TOX3 LRFN2 PPARG IL9R LGALS4 ARSI BTBD16 TENM3 TBX3 UGT2B28 BCAS1 APCDD1L ATP1A4 HNF1B CYP4B1 CNGA1 IYD KANK4 CYP4F12 HSD17B2 STK32A ANXA10 ACSM6 FOXA1 HS3ST3A1 FAM3B CYP3A5 AHNAK2 GFPT2 ACOXL
